Paper: PMC8476550
Source: Rummagene, which extracts columns of genes from supplementary tables. Genes are given as human symbols even where the study used another organism, and not in the table's order.

Column: 41598_2021_Article_98544.nxml--ID
Caption: cell migration, cell proliferation, cell cycle, and cell adhesion. Analyzed using 6 keywords (Table **2**)  Genes that were selected by 6 keywords and showed high up-regulation or down-regulation under serum starvationCell growthOSGIN1UCNBST2SGK3EDN1PSRC1S100A9S100A8CDKN2CCell deathNPAS2AGR2PYCR1GPR37L1AKR1C3CTSVBNIP3AXIN2Cell migrationADGRA2CALRHSPA5STC1ANLNTCAF2ATOH8SERPINB3Cell proliferationIKZF3SPTA1MIR17HGCD22ID2EGLN3Cell cycleDDIT3BEX2PIWIL4CENPEKCTD11MAP2K6Cell adhesionTNXBTNCFOXA2CXCL8SERPINI1CDH2CNTN1CCL2
Genes (25): ATP6V0A2 TRIB3 DAPK2 NUPR1 DEPP1 SRPX ERN1 NHLRC1 MEFV SESN3 ATP6V1C2 XBP1 ATP6V1B1 PIM2 HMOX1 S100A9 BNIP3L S100A8 RRAGD DDIT3 PLK2 BNIP3 GAPDH WIPI1 TMEM150A

Column: 41598_2021_Article_98544.nxml--Key_word
Genes (44): SERPINI1 BNIP3 MAP2K6 DDIT3 CDKN2C ANLN PSRC1 BST2 NPAS2 SPTA1 GPR37L1 CTSV CNTN1 CENPE STC1 TNXB ID2 SGK3 KCTD11 EGLN3 PIWIL4 TNC CALR AGR2 SERPINB3 TCAF2 PYCR1 BEX2 EDN1 CCL2 CDH2 ADGRA2 CXCL8 AXIN2 HSPA5 OSGIN1 ATOH8 CD22 S100A9 UCN FOXA2 S100A8 AKR1C3 IKZF3
